Paper: PMC11173368
Source: Rummagene, which extracts columns of genes from supplementary tables. Genes are given as human symbols even where the study used another organism, and not in the table's order.

Column: Supplementary_Data2.pdf-9-TMPRSS4
Genes (16): C5AR1, CATSPERG, CCDC102B, CHN2, CHRD, CLEC10A, DISC1, HYAL1, KCNA2, KRTAP13-2, P2RX6, RBM43, SLC38A11, SLC60A1, TRAF3IP3, ZNF396

Column: Supplementary_Data2.pdf-17-DUX4L32
Genes (15): BCL11A, CYP17A1, GALNTL5, GIMAP4, GSTM5, IFI27, KALRN, KRTAP13-3, LMO3, OR4M1, PTPRC, PTPRZ1, SDK1, SLC38A5, SYNE1

Column: Supplementary_Data2.pdf-35-A
Genes (17): API5, BAG6, BOD1, COA6, COX7A2, CTDNEP1, CUL4A, FABP5, H2AC25, MRPL36, MRPL9, MT1A, NDUFAB1, NTMT1, PALM, PCGF2, YWHAH

Column: Supplementary_Data2.pdf-36-ENSG00000278294
Genes (23): AP1S1, CHTF8, CSNK2B, CTXN1, CYBA, DUT, GGCT, H1-10, LSM12, MRPL21, MRPS15, MRPS18B, MRPS26, MRPS35, NDUFS3, PCNP, PHLDA2, RAB5IF, TFAP2A, TMA7, TMEM14C, TTC1, UBE2A

Column: Supplementary_Data2.pdf-36-5_8S_rRNA
Genes (22): CHTF8, CSNK2B, CTXN1, CYBA, DUT, GGCT, H1-10, LSM12, MRPL21, MRPS15, MRPS18B, MRPS26, MRPS35, NDUFS3, PCNP, PHLDA2, RAB5IF, TFAP2A, TMA7, TMEM14C, TTC1, UBE2A

Column: Supplementary_Data2.pdf-63-RN7SL252P
Genes (14): ATP2C2, CD53, IGFL4, KCNH1, KLK2, LMO3, NLRC5, OR51T1, POU2F3, PTPRZ1, RAET1E, RGSL1, SERPINA5, VHLL

Column: Supplementary_Data2.pdf-67-BTNL2
Genes (16): ADCY2, AUTS2, CA10, CCDC30, CD247, FCN3, GP2, KLHDC8A, KLHL35, KRT14, OR10Q1, OR11G2, OR6N1, RAB35, RAPGEF3, TF

Column: Supplementary_Data2.pdf-68-BTNL8
Genes (17): A2ML1, AMPD3, BCL2L14, CFHR2, ELN, JAML, MRGPRD, OR10Z1, OR2M5, OR52D1, PDE6G, PECAM1, STAG3, TBXAS1, TM4SF4, TREM1, TRIM22

Column: Supplementary_Data2.pdf-76-D
Genes (13): ARSI, CDH6, CIART, CLMP, FOXO4, GRIA2, HS6ST2, IL18RAP, OR1E2, OR3A3, PDK4, SEMA4A, ST8SIA1

Column: Supplementary_Data2.pdf-80-LINC02222
Genes (15): ANO9, CES1, CHRNB2, FCAR, FCGR2C, HCLS1, HOPX, MRLN, MYLK, OR4A16, OR5C1, PGA3, RBFOX3, TTLL9, ZFHX2

Column: Supplementary_Data2.pdf-82-Gene_symbol
Genes (12): ATP6V1B1, CHRNG, HTR1D, KCNN1, P2RY4, PCDHB1, RYR2, SCN10A, SELENOP, SERPINA10, TENT5C, TG

Column: Supplementary_Data2.pdf-147-Unnamed_3
Genes (13): ABCG4, BRDT, CLDN16, CPA2, DTNB, HTR1B, IRS4, KCND1, MYOT, NPY4R, SLC5A5, THNSL2, THRB

Column: Supplementary_Data2.pdf-213-Unnamed_3
Genes (13): GPRC5C, IGFBP2, KCNMB1, KRT1, KRT4, NOS1, NUDT11, PAX3, PLAG1, SLC6A3, STAG3, TCL1A, YPEL1

Column: Supplementary_Data2.pdf-279-ITIH3
Genes (13): ACTC1, CLDN8, COL2A1, CYP11B2, DLK2, ITIH3, MEFV, MSH5, MX1, MYO15A, NR6A1, NRIP2, WNT16

Column: Supplementary_Data2.pdf-345-CCR8
Genes (13): ABCB11, CCR8, COQ8A, EDN1, EFHD1, FGF16, IFI44L, KRT15, PKP1, SIDT1, TAS2R4, TEX15, ZBTB16

Column: Supplementary_Data2.pdf-411-DCC
Genes (14): ADRA2C, CDH16, CPB1, DCC, FSHB, GP1BA, GP2, GRID2, LYPD3, MTHFR, P2RX6, PAX4, SYNPO, TFAP2B

Column: Supplementary_Data2.pdf-482-PRKN
Genes (13): CAMK1D, CELSR2, CPEB3, EDAR, EGF, ENTPD7, EPHA5, GDNF, IL12B, PRKN, RYR1, SLC30A3, TNNI3

Column: Supplementary_Data2.pdf-548-Unnamed_3
Genes (12): CD80, CHST2, FGF22, KRT5, MAGIX, MYH7, PDE6B, SLC12A3, SLC38A3, SMPX, TENM2, YBX2

Column: Supplementary_Data2.pdf-609-Unnamed_3
Genes (12): ATP4A, CALCB, CD207, CD40LG, NTF3, PNMT, PROP1, PTGFR, SCGB1A1, SLC16A7, SOX10, SPRR3

Column: Supplementary_Data2.pdf-670-Unnamed_3
Genes (12): ALOX12B, AMBN, BMPR1B, KCNE2, KRT13, NPHS1, NR4A2, RGS11, SERPINB2, SNN, TFCP2L1, TGM1

Column: Supplementary_Data2.pdf-731-ZC2HC1C
Genes (12): KMT2D, LFNG, MAST3, NGB, PDCD1, RIBC2, RSAD2, SLC29A3, SLC6A14, TGFB2, TLX1, ZC2HC1C

Column: Supplementary_Data2.pdf-792-SPTBN2
Genes (12): ASB7, CDKAL1, COPZ2, FGGY, GAMT, HNF1A, HSD11B2, ITGB1BP2, PRODH, SPHK2, SPTBN2, TCF7L1

Column: Supplementary_Data2.pdf-853-Unnamed_3
Genes (14): AKR1B10, BTG2, CACNG1, CALML5, CCNA1, CKM, CLPS, CYP39A1, IFNG, IL5, LGALS7, OXT, SSTR4, UGT2B17

Column: Supplementary_Data2.pdf-924-Unnamed_3
Genes (12): ARPP21, CAPN9, CCDC106, CLSTN3, EDN2, GPR19, GPR3, INSL5, SGK1, TSHB, VPREB1, VPS50

Column: Supplementary_Data2.pdf-985-Unnamed_3
Genes (13): ARHGDIG, C5, CNTFR, FGFR3, IDUA, KLK8, MFSD6, PDK2, PTPRJ, SHOX2, SLC25A23, SNCB, ZNF112

Column: Supplementary_Data2.pdf-1076-Unnamed_1
Genes (13): COL2A1, GP2, KLHDC8A, KRT4, P2RX6, PDE6B, RSAD2, RYR1, RYR2, SERPINA10, SLC38A3, STAG3, TENT5C

Column: Supplementary_Data2.pdf-1077-Unnamed_3
Genes (14): ABCB11, ABCG4, DCC, EDAR, FSHB, ITIH3, KRT13, MEFV, PAX3, PCDHB1, SHB, SMPX, SYNPO, TNNI3

Column: Supplementary_Data2.pdf-1143-NUDT11
Genes (13): ACTC1, ATP6V1B1, CTC1, FGF16, GDNF, KCNMB1, MYO15A, P2RY4, PAX4, SLC16A7, TCL1A, TG, THNSL2

Column: Supplementary_Data2.pdf-1209-Unnamed_3
Genes (13): AGFG1, CD40LG, CHRNG, CPA2, GP1BA, GRID2, IFI44L, MX1, PLAG1, SCN10A, SLC30A3, SLC6A3, THRB

Column: Supplementary_Data2.pdf-1270-Unnamed_3
Genes (15): CHST2, CNN1, CPEB3, CYP11B2, EPHA5, FGF6, FRZB, HTR1D, KCNN1, KRT15, NOS1, NRIP2, PKP1, SIDT1, SLC5A5

Column: Supplementary_Data2.pdf-1392-CLDN16
Genes (13): ADRA2C, BRDT, EDN1, GPRC5C, IRS4, KRT1, MAGIX, MYOT, NPY4R, PRKN, RIBC2, SLC12A3, SMARCB1

Column: Supplementary_Data2.pdf-1458-CELSR2
Genes (12): CAMK1D, CCR8, CDH16, CPB1, HSD11B2, ITGB1BP2, KMT2D, LFNG, PBRM1, TCF7L1, TFAP2B, YPEL1

Column: Supplementary_Data2.pdf-1519-CLDN8
Genes (13): ASB7, BTG2, CDKAL1, COPZ2, COQ8A, DLK2, LYPD3, MSH5, MTHFR, NTS, SLC29A3, SNN, WNT16

Column: Supplementary_Data2.pdf-1585-YBX2
Genes (15): AMT, CALML5, CKM, EGF, ENTPD7, FGF22, GAMT, HNF1A, IL5, KLK7, LGALS7, MYH7, NFIX, VPS50, ZC2HC1C

Column: Supplementary_Data2.pdf-1656-SERPINB2
Genes (17): AKR1B10, ALOX12B, AMBN, CCNA1, CLPS, HSD17B6, IRF6, KCNE2, NMT1, PNMT, PPP3CA, PRODH, PRTN3, SCGB1A1, SLC6A14, SSTR4, UGT2B17

Column: Supplementary_Data2.pdf-1722-Unnamed_3
Genes (13): CACNA1F, CACNG1, CALCB, CYP39A1, IFNG, KRT5, NGB, NR4A2, OXT, PDCD1, PROP1, PRR3, SPRR3

Column: Supplementary_Data2.pdf-1783-Unnamed_3
Genes (15): ARPP21, ATP4A, BMPR1B, CAPN9, CD80, EDN2, FGGY, INSL5, RPP21, SGK1, SHB, SHOX2, SPHK2, TSHB, VPREB1

Column: Supplementary_Data2.pdf-1915-Unnamed_3
Genes (14): ARHGDIG, BARD1, C5, CNTFR, FGFR3, KCNQ2, KLK8, NPHS1, PDK2, PTGS1, SKIL, SPTBN2, TFF2, ZNF112

Column: Supplementary_Data2.pdf-2002-Unnamed_1
Genes (14): ATP6V1B1, EGF, GDNF, IFI44L, KCNN1, KRT5, MYO15A, NTF3, PRKN, SELENOP, SLC12A3, TENM2, THRB, YPEL1

Column: Supplementary_Data2.pdf-2003-Unnamed_3
Genes (13): CHRNG, GP1BA, GPRC5C, KCND1, KRT4, MX1, NR6A1, NUDT11, P2RY4, PAX4, PKP1, RYR2, STAG3

Column: Supplementary_Data2.pdf-2069-Unnamed_3
Genes (15): ATP4A, CD80, COL2A1, CPA2, DCC, GP2, IGFBP2, MAGIX, MEFV, NPHS1, PAX3, SERPINA10, SIDT1, TAS2R4, TG

Column: Supplementary_Data2.pdf-2145-WNT16
Genes (14): CD207, CPB1, ITIH3, NOS1, P2RX6, PCDHB1, SCN10A, TCL1A, TENT5C, TFCP2L1, TGM1, THNSL2, WNT16, ZBTB16

Column: Supplementary_Data2.pdf-2216-Unnamed_3
Genes (14): ABCG4, ACTC1, CALCB, EDN1, FGF22, FSHB, HTR1B, HTR1D, PROP1, PTGFR, RGS11, RYR1, SCGB1A1, SPTBN2

Column: Supplementary_Data2.pdf-2287-Unnamed_3
Genes (14): CACNA1F, CDH16, CLDN16, DTNB, FGF16, KLHDC8A, KLK7, LYPD3, MYOT, SLC5A5, SLC6A3, SPRR3, TFAP2B, YBX2

Column: Supplementary_Data2.pdf-2358-Unnamed_3
Genes (13): AMBN, BMPR1B, BRDT, CCR8, CYP11B2, EFHD1, KCNE2, KRT15, MYH7, NPY4R, NR4A2, SERPINB2, TLX1

Column: Supplementary_Data2.pdf-2424-Unnamed_3
Genes (14): ABCB11, CLSTN3, EDAR, FGGY, GRID2, IRS4, KRT1, MSH5, NGB, NRIP2, PDE6B, PLAG1, SLC38A3, TNNI3

Column: Supplementary_Data2.pdf-2495-CLDN8
Genes (14): CAMK1D, CELSR2, CLDN8, DLK2, EPHA5, GPR19, MAST3, PDCD1, RSAD2, SLC29A3, SLC30A3, SLC6A14, SNN, TEX15

Column: Supplementary_Data2.pdf-2566-ENTPD7
Genes (14): ADRA2C, CCDC106, COQ8A, CPEB3, ENTPD7, GPR3, HNF1A, HSD11B2, IL12B, ITGB1BP2, PRODH, SPHK2, UPK3B, ZC2HC1C

Column: Supplementary_Data2.pdf-2637-Unnamed_3
Genes (15): AKR1B10, CACNG1, CALML5, CCNA1, CD40LG, CKM, CLPS, IL5, KLK8, LGALS7, OXT, SMPX, SOX10, SSTR4, UGT2B17

Column: Supplementary_Data2.pdf-2713-TFF2
Genes (13): ARPP21, ASB7, CAPN9, CHST2, CYP39A1, GAMT, IFNG, INSL5, SGK1, SLC16A7, TFF2, TSHB, VPREB1

Column: Supplementary_Data2.pdf-2779-Unnamed_3
Genes (13): BARD1, CDKAL1, COPZ2, EDN2, KMT2D, LFNG, MFSD6, PTPRJ, SKIL, SLC25A23, SNCB, TGFB2, ZNF112

Column: Supplementary_Data2.pdf-2845-Unnamed_3
Genes (11): ARHGDIG, C5, CNTFR, FGFR3, GTF3C5, KCNQ2, KRT13, RIBC2, SHOX2, TCF7L1, VPS50
